Source: Rummagene, which extracts columns of genes from supplementary tables. Genes are given as human symbols even where the study used another organism, and not in the table's order.

Genes (7): FOXA1, NANOG, NTRK2, PAX6, POU5F1, SOX2, SOX9
Column: 41467_2021_23630_MOESM4_ESM.xlsx-Supp_Fig_7-Panel_c

Paper: PMC8184831
